Paper: PMC12685469
Gene lists read by software from the paper's tables and supplementary files (Rummagene). Names were converted to human gene symbols, whatever the organism studied; row order is not kept.

Column: CAM4-14-e71465-s001.docx-1-ABL1
Genes (44): BCL10, AXL, ARID5B, ASXL1, ARAF, BLM, BCL2L1, AR, BRAF, AURKB, ALK, AGO2, BIRC3, BMPR1A, BAP1, AKT1, BCL2, AMER1, BRD4, AKT2, BBC3, ARID2, ARID1A, ACVR1, ASXL2, BCL6, ATR, BABAM1, AXIN1, APC, ALOX12B, BARD1, ARID1B, ANKRD11, AKT3, BRCA2, B2M, BCL2L11, ATM, BRCA1, AXIN2, AURKA, ATRX, BCOR

Column: CAM4-14-e71465-s001.docx-1-CDC73
Genes (44): CRKL, CDK6, CDK12, CYSLTR2, CXCR4, DUSP4, CDK4, DOT1L, CDKN2B, DDR2, DIS3, DAXX, DCUN1D1, CRLF2, DNAJB1, CSDE1, DNMT1, CTCF, CENPA, CSF1R, DDX31, CHD7, CUL3, DICER1, CTNNB1, CDH1, CHEK1, CDKN1A, DNMT3A, CTLA4, CDK8, CDKN2C, CEBPA, CYLD, CHEK2, CDKN2A, CDKN1B, CIC, DNMT3B, E2F3, DROSHA, CREBBP, CSF3R, EED

Column: CAM4-14-e71465-s001.docx-1-ERCC3
Genes (43): GATA1, FAT4, ERCC4, FGFR4, FGFR1, FH, FBXW7, ERRFI1, FGF3, ERF, FUBP1, GATA2, FGFR2, ABRAXAS1, FOXL2, FGF4, FLT3, FLT1, FOXO1, FANCL, EZH2, FAT1, CCNQ, ERG, FYN, ERCC5, FOXA1, GABRG1, FOXP1, TENT5C, FANCI, FANCC, FANCA, FGF19, EZHIP, ETV6, FLCN, FANCD2, EZH1, ETV1, FGFR3, ESR1, FLT4

Column: CAM4-14-e71465-s001.docx-1-HIST1H3A
Genes (43): JUN, IFNGR1, INPP4B, JAK3, IL10, IDH1, JAK1, INHA, H3-4, JAK2, INHBA, IGF1, HOXB13, INPPL1, IRF4, IRS2, H3C4, H3C3, H3C13, HNF1A, IDH2, H3C14, IRS1, H3C10, INSR, HRAS, IKBKE, ID3, H3C7, IGF2, H3C8, ICOSLG, H3C11, IKZF1, H3C2, HLA-B, INPP4A, H3C6, KBTBD4, HLA-A, IL7R, H3C12, IGF1R

Column: CAM4-14-e71465-s001.docx-1-LYN
Genes (43): MYBL1, MAPK1, MSI1, MGA, MAP3K1, MSI2, MAX, MAP3K13, MUTYH, MSH3, MAP3K14, MEN1, MAP2K2, MLH1, MRE11, NBN, MPL, MLH3, MCL1, MST1R, MDC1, MYCL, MYOD1, MYD88, KMT2C, MAP2K4, MITF, MET, MTOR, MDM2, MAPK3, MSH6, MED12, MYCN, MDM4, MYC, MEF2B, MALT1, MAPKAP1, MSH2, MYB, MAP2K1, MST1

Column: CAM4-14-e71465-s001.docx-1-NTHL1
Genes (44): PIK3CA, PIK3R1, NTRK3, NTRK2, PALB2, PIK3R3, PDGFRA, NTRK1, POLE, KRT75, PPARG, PDCD1LG2, PIK3CB, PIK3CG, PPP2R1A, PBRM1, PAX5, PIK3C2G, NUP93, PMAIP1, PIK3C3, PDGFRB, PRKN, PIK3CD, PPM1D, PDPK1, PAK5, OTX2, NUF2, PLK2, POLD1, PDCD1, PIM1, PLCG2, PHOX2B, PPP2R2A, PGR, PIK3R2, PMS2, PNRC1, PAK1, PARP1, PPP4R2, PMS1

Column: CAM4-14-e71465-s001.docx-1-RAC2
Genes (44): RAD51, SETD2, RASA1, SDHA, RAD50, SDHD, RAD51B, RXRA, RAD54L, RUNX1, SDHAF2, SESN1, RECQL, RPS6KB2, RTEL1, RHOA, RRAGC, SDHB, COP1, RYBP, RICTOR, RAD52, RELA, RRAS2, SESN2, RARA, RNF43, RPTOR, SESN3, REL, RAD51C, RAF1, RET, RRAS, RPS6KA4, RB1, RIT1, RBM10, RECQL4, RAD21, RHEB, RAD51D, SDHC, ROS1

Column: CAM4-14-e71465-s001.docx-1-SOS1
Genes (44): TET1, ELOC, TP63, TCF3, SRC, TERT, TAP2, TGFBR1, TMPRSS2, TAP1, SYK, TNFRSF14, SOX2, STAT3, TCF7L2, STK11, TSC1, TMEM127, TP53, SRSF2, SOX9, TRAF2, SPEN, TET2, SOX17, SPRED1, TP53BP1, STAT5B, SPOP, TEK, TRAF7, STAT5A, TSC2, TBX3, STK40, TNFAIP3, STAG2, SUFU, WHR1, TSHR, TOP1, TGFBR2, TRRAP, SUZ12

Column: CAM4-14-e71465-s001.docx-2-BRIP1
Genes (17): CBFB, CBL, CCND3, CDC42, CCND2, CCND1, CD276, CCNE1, CALR, CD274, CD79B, CASP8, CAMTA1, CD79A, CARM1, BTK, CARD11

Column: CAM4-14-e71465-s001.docx-2-EGF
Genes (17): ERCC2, EIF4E, EPHB1, EPAS1, EPHA3, EIF4A2, ERBB2, EPCAM, EGFL7, ERBB4, ERBB3, EPHA5, ELF3, EGFR, EP300, EIF1AX, EPHA7

Column: CAM4-14-e71465-s001.docx-2-GATA3
Genes (17): GRIN2A, GSK3B, H3-3B, GLI2, GLI1, HGF, GNAS, GNA11, H1-2, GNAQ, GFI1B, H3-5, GPS2, GREM1, H3-3A, H2BC5, GFI1

Column: CAM4-14-e71465-s001.docx-2-KDM5A
Genes (17): KRAS, KDM6A, LMO1, KMT2A, KNSTRN, KIT, LATS2, KDM5C, LDB1, LRP1B, KDR, KMT2D, LATS1, KMT2B, KEAP1, KMT2C, KLF4

Column: CAM4-14-e71465-s001.docx-2-NCOA3
Genes (17): NOTCH3, NOTCH2, NOTCH1, NFKBIA, NF1, NF2, NPM1, NOTCH4, NFE2L2, NEGR1, NKX2-1, NECTIN4, NRAS, NCOR2, NKX3-1, NSD1, NCOR1

Column: CAM4-14-e71465-s001.docx-2-PPP6C
Genes (16): PTEN, RAC1, PRKCA, PTPRT, PRKCI, PTPN11, PTP4A1, PRKAR1A, PRDM1, PTPRS, PRDM14, PRKD1, PREX2, RAB35, PTPRD, PTCH1

Column: CAM4-14-e71465-s001.docx-2-SETD8
Genes (17): SMYD3, SMARCA4, SMARCE1, SLX4, SH2D1A, SF3B1, SOCS1, SNCAIP, SMAD2, SHOC2, SMO, SMAD4, SMAD3, SMARCB1, SHQ1, SH2B3, SMARCD1

Column: CAM4-14-e71465-s001.docx-2-U2AF1
Genes (17): VTCN1, VHL, XRCC2, NSD2, WWTR1, XPO1, ZMYM3, ZFTA, VEGFA, NSD3, YES1, UPF1, WT1, YAP1, ZFHX3, XIAP, ZNF521
